Gene lists read by software from the paper's tables and supplementary files (Rummagene). Names were converted to human gene symbols, whatever the organism studied; row order is not kept.

Genes (5): C2 C3 C4A C5 C6
Column: v1.xml-Table_2-Class; v1.xml-Table_3-Label; v1.xml-Table_4-Class; v1.xml-Table_5-Label; v1.xml-Table_9-Class

Paper: PMC13708744
